Paper: PMC10762849
Gene lists read by software from the paper's tables and supplementary files (Rummagene). Names were converted to human gene symbols, whatever the organism studied; row order is not kept.

Column: 13287_2023_Article_3574.nxml--Primer
Caption: previously described [16]. The data were normalized to undifferentiated H1 cells, human islets or S**4**  Primers used for the studySOX2NFX1OCT4FOXA2SOX17CDX2NKX6.1PDX1NGN3NEUROD1PAX4ARXINSGCGSSTMAFBMAFAUNC3
Genes (16): ARX, SST, NEUROD1, SOX2, PAX4, MAFB, NKX6-1, PDX1, MAFA, CDX2, SOX17, NFX1, GCG, INS, FOXA2, POU5F1
